Source: Rummagene, which extracts columns of genes from supplementary tables. Genes are given as human symbols even where the study used another organism, and not in the table's order.

Genes (6): ATP5PF, F2, F3, F5, F7, F8
Column: v1.xml-Table_1-Sample_No; v1.xml-Table_2-Sample_No; v1.xml-Table_3-Sample_No; v1.xml-Table_4-Sample_No; v1.xml-Table_5-Sample_No

Paper: PMC13516214
